Paper: PMC3517599
Source: Rummagene, which extracts columns of genes from supplementary tables. Genes are given as human symbols even where the study used another organism, and not in the table's order.

Column: pone.0050198.s008.xlsx-Sheet1-Unnamed_3
Caption: main text (Table 1) and results of other models are presented in the supplements (**Table S4**)  Loci associated with lipid traits in individuals of African American, Hispanic and East Asian origin (model 2, model 3).(XLSX)  Click here for additional data file
Genes (18): ACADL, APOA5, APOB, APOE, APOH, CD36, CELSR2, CETP, GCKR, ICAM1, LDLR, LIPC, LPL, PCSK9, PRKCH, REN, TRADD, ZPR1

Column: pone.0050198.s007.xlsx-Sheet1-Unnamed_0
Caption: found to be array-wide significant (p = 2.6×10−6) in the European-ancestry IBC meta-analysis [21] (**Table S3**)  Association results for known lipids loci in Europeans, African-Americans, Hispanics and East Asians.(XLSX)  Click here for additional data file
Genes (51): ABCA1, ABCG8, ABO, AFF1, ANGPTL3, APOA5, APOB, APOE, CELSR2, CETP, CYP26A1, CYP7A1, DOCK7, ENDOG, F2, FADS1, FADS2, GALNT2, GAS6, GATAD2A, GCKR, GPIHBP1, HCAR1, HLA-DRA, HLA-DRB1, HMGCR, HNF1A, HNF4A, HPR, IRS1, KCNH2, LDLR, LILRA3, LIPC, LIPG, LPA, LPL, MYRF, NAT2, NFATC3, NR1H3, PCSK9, PLA2G6, PLCG1, PLTP, RHCE, SCARB1, SH2B3, TBL2, TOMM40, TRIB1
